Source: Rummagene, which extracts columns of genes from supplementary tables. Genes are given as human symbols even where the study used another organism, and not in the table's order.

Genes (5): DAZ1 RBMY1A1 RPP30 SRY VCY
Column: 41586_2024_7473_MOESM4_ESM.xlsx-S35_ddPCR_conditions-Table_S35_Sequences_and_annealing_temperature_of_newly_designed_primers_used_in_ddPCR_for_gene_copy_number_analysis

Genes (97): ARMCX1 ARSL ASB9 AWAT1 BEX2 BEX4 CA5B CASK CLCN4 CSAG2 CSF2RA CT45A9 CT47A1 CT55 CT83 CTAG2 CXorf49B CXorf51A CYBB DCAF12L2 DCAF8L2 DMD DMRTC1B EOLA1 F8A3 FAM236D FAM47C FAM9A FRMPD3 FTHL17 FUNDC1 GK GLRA2 GPR174 GPRASP1 GRPR H2BW2 HMGB3 HSFX2 HSFX4 IKBKG IL1RAPL2 KRABD4 LDOC1 MAOA MID2 MTMR1 NLGN3 NUDT11 NXF2B OPN1MW2 PABIR3 PABPC5 PAGE2B PGAM4 PHKA2 PNMA3 PRDX4 PRKX PRPS2 PWWP4 RAB40AL RAB9B RBMX RHOXF2B RPL36A RPS6KA6 SAGE1 SATL1 SLC25A53 SLC25A6 SLC9A7 SMIM10L2B SPACA5B SPIN2A SSX2B SUPT20HL2 TCEAL1 TCEAL2 TCEAL6 TCEAL8 TCP11X2 TEX13A TEX13C TEX28 TFDP3 TMEM185A TMSB15B TSC22D3 TSPAN6 USP51 VCX2 XAGE1B ZCCHC18 ZFX ZNF630 ZXDB
Column: 41586_2024_7473_MOESM4_ESM.xlsx-S37_X_Multicopy_genes-Unnamed_1

Genes (13): AMELY DDX3Y EIF1AY KDM5D NLGN4Y RPS4Y1 RPS4Y2 SRY TBL1Y TMSB4Y USP9Y UTY ZFY
Column: 41586_2024_7473_MOESM4_ESM.xlsx-S39_Y_Single-copy_genes-Unnamed_1

Genes (10): BPY2 DAZ1 FAM47A FRG1 GLUD1 KRT18 PRY RBMY1A1 TAF11L2 VCY
Column: 41586_2024_7473_MOESM4_ESM.xlsx-S45_YAG_Manual_curation-Unnamed_1

Paper: PMC11168930
